Paper: PMC8180271
Gene lists read by software from the paper's tables and supplementary files (Rummagene). Names were converted to human gene symbols, whatever the organism studied; row order is not kept.

Column: tacg-14-279.nxml--Causative_Gene
Genes (5): WRN MTX2 LMNA BANF1 ZMPSTE24
